Source: Rummagene, which extracts columns of genes from supplementary tables. Genes are given as human symbols even where the study used another organism, and not in the table's order.

Genes (1275): MAP1A TMEM106B LMOD1 SHCBP1 IL6ST ARMC9 UST RPS6 RPF1 GPAT4 FKBP9 GEMIN4 PSME4 ATP2B1 LRRC8A SEPTIN8 RPS2 SPTAN1 TAF15 ATP8B2 RSF1 COPS4 NOL6 VLDLR RHOBTB3 STX18 MFAP1 SMAD1 SLC30A7 SUCO CENPH ARHGAP1 EXOC8 ARHGAP29 COL5A1 DNAJA4 PDE5A ADAMTS12 SLC2A13 WDR26 DYNC1H1 EPHA2 NTM SRGAP1 LIMS1 NEMP1 QPCTL MAST2 CUL4B CCN1 STX7 LTBP2 DDX42 TUBGCP6 MYBBP1A ZNF428 ZNF622 NUDCD3 DPYSL2 RC3H2 SLMAP IGFBP4 PLEC LNPEP RPS19 UTP14A TNXB PIGG BYSL ATXN2L FKRP FRMD4A LAMC1 RBM34 CCT3 PRSS23 ERI1 ALDH18A1 RFTN1 DDX47 ACTN1 CALU COL6A1 RPL23A ANKRD17 DHX37 ATL1 IARS1 CDC42BPB ARV1 ZNF326 YAP1 LSG1 MAN1B1 PFKP COL4A1 CSRP1 DCAF13 ISLR TRAF3 ITM2B ADAM9 THBS1 TXNRD1 NPR2 FAM120A MIGA2 TMEM200A SCRN1 ACTR10 RAB23 OPTN ATP13A1 RRP1B DNAJC10 DDX10 KDM5B C2CD2 SEC62 SLC3A2 HNRNPR TMX1 AGTRAP RPSA SNRPC SNRNP70 MED25 ADAM10 SELENOS GBF1 TMEM109 YBX1 KCTD16 GNL3L PI4KB C1orf198 MFF SLC4A7 B3GAT3 BCL9L HDGFL2 CRIM1 DHX57 NACC1 PAIP1 CHSY1 PLXNA3 MYO1C RUVBL2 PSMC6 SMARCAD1 MAP7D1 VAMP3 JUN PPP2R2A PA2G4 SNCG MAST4 RPL32 TUBB8 NOL4L IPO5 VIM SMC4 NRBP1 HS2ST1 SYNGR1 DNAJC1 TIMP1 ANTXR2 SH3PXD2B RPS27L RBM12B CHP1 CCDC9 NPC1 CLTB JAM3 G3BP2 COL1A2 TSC22D1 MTHFD2 B3GNT9 NCS1 CDK2AP1 PSMC1 EIF4G2 ARHGEF17 CAV2 ZFR EIF3D CCT2 GLS SLC20A1 SUFU FADS3 SRSF5 DBN1 COL6A3 REXO2 RAB22A THY1 DNMBP ACLY C6orf89 COL12A1 RRP9 RPL8 ARHGAP31 VCP MNAT1 ITGA2 LARP1 TRPM4 TRIP4 SGCD NFATC4 MFSD1 CHST7 CHPF2 UGGT2 P3H1 FTSJ1 GTF2A1 VMA12 ICAM1 HABP4 NUP188 STK39 DCTN3 SVIP C12orf43 COPB2 SLC41A3 GNL2 MYOZ1 NOL7 SLX9 MBOAT2 RSL1D1 RILPL1 LPCAT1 LDLR TUSC3 PNO1 LRP10 SLC1A5 FBLN2 CD276 SIN3B ELOVL1 KANK2 WDR75 B3GALT6 MMS19 WDR18 TRIM4 SLC9D1 GULP1 EIF5B NSF RPL3 PLXND1 RBM4 TRIOBP LTBP1 HDAC2 FRMD8 RRP7A MVP CHST14 FUT8 MCOLN1 TAX1BP1 RPL27 ITGA7 BICC1 PDLIM3 ATP6V0A1 FN1 TNFRSF10D PDGFRA HSPG2 IGF2BP2 TEP1 RTRAF WWTR1 RIPOR1 UCHL1 SP3 EIF4G3 BANF1 LARP6 TCP1 PPFIA1 NUMA1 SLIT3 SART1 ACSL3 RFT1 GNG12 HSPA12A P4HA3 PWP1 TAOK2 ACTA2 PKD2 TTL DNTTIP2 COL6A2 EEA1 FSTL1 RPS25 C1GALT1C1 SLC12A6 FUBP3 NPLOC4 TMOD2 PXDN ZYX FBXL20 ABCF2 RPS3A DCTN2 SNTB2 TP53BP1 AKAP11 RPL10 PTPRK MACF1 RPS14 CCT4 CD59 ITGB5 MIB1 AIMP1 MANBAL FHL1 TMBIM1 NOC2L SCAMP1 FLNA VAMP4 HCCS SRSF11 MRPS27 DCN DSE PIK3C2A NXN EVA1B GRAMD1A SLC38A10 SPARC PSMB6 TTYH3 SEC22B HRAS SCAMP3 PTGIS EPS8 MYOF DDX27 KTN1 EMC2 RPL24 GPR176 SPART MRPL42 CORO1C VIPAS39 NKRF RALA KIF5B LHFPL2 CLN3 GDE1 SARM1 PRRC2C PPIC PRMT5 B4GALT5 SH3GLB1 DOCK7 OAT SRSF10 ENC1 NCAPD3 SLC38A12 CTHRC1 STAT1 PTBP1 PFDN4 HOOK3 URB1 PRMT1 STRN3 EPRS1 HAUS6 NEXN NFIB CNN2 TNPO1 GBA1 FBXL18 SCARB2 EPDR1 CEMIP RPS12 GALNT1 CLOCK ZDHHC13 RRS1 SUPT6H EPM2AIP1 LLGL1 MRPL28 GOLGA3 DARS1 CACNA2D1 GLMP DDX21 SPRY4 ISG20L2 APLF KIF23 TUBB3 ALDH1A3 UTP18 ARID1B SFXN3 RPL15 PRPS1 PLEKHM2 ALG1 RPS27 LOXL4 TMEM237 DKC1 CUL7 RACK1 EXOSC8 FAS SRPK2 TP53I11 EMC7 MRPL1 C1GALT1 DES RRBP1 RPS5 COL3A1 CAVIN1 KIDINS220 S1PR3 FRYL AP3B1 PIEZO1 NDRG3 CCT6A STAU2 RRAS COL11A1 FBLIM1 ANXA10 ACBD3 RBMS3 HMG20B UTRN SERBP1 CCT7 MRPS30 PIGS ACTN4 EFNB1 USP14 BMS1 MALSU1 RPS15 DDX50 ADD1 CAVIN3 SH3BP5L ZBTB7A MAPRE3 CCDC86 WDR74 RIOK1 GNA11 CAV1 PLS3 ELOC PTDSS2 CDC42EP1 PDLIM4 SPTLC1 BCAR1 LARS1 DDX31 TMED3 FAM120C EPG5 RPL13 NOP58 CTF1 BACE1 RNF214 RPL36 NT5DC2 MRC2 PRAF2 RNF149 LEMD3 POFUT2 SLC75A1 CALD1 NID2 RPS8 MAGED1 LPAR1 AKT1S1 FOSL2 TAGLN MRPL32 UACA HNRNPK NUS1 POLR1A DENR SAFB2 RPL34 RPL22L1 WDR12 GSPT1 SACS CHD3 CARM1 AHNAK HOMER3 RUFY2 FRMD6 GABARAPL2 MAP4K5 FOCAD RPS4X CLTA GTF2I GNL3 MICAL2 CCDC59 CDC50A UBAP2L FICD MRPL27 SLC38A2 RPS20 SERPINH1 ACOT7 ATP2A2 KNOP1 NOTCH3 GRAMD2B ADD3 HUWE1 RABGAP1 CLDN11 NOMO1 CLDND1 SELENON OSBPL8 PRKRA CAND1 DCBLD2 PTGS1 TGFBR1 ST3GAL5 MRPL50 ABCE1 ITGA5 DYNC1LI1 NIBAN2 DDX1 POLDIP3 PLOD1 STRN4 SVIL ATP2B4 MRPL47 NUP205 PDCD6IP CLIC4 PELO AFAP1 CHTOP NOL9 TNS1 HMGA2 CCT8 KCTD5 C11orf98 SMG8 UPF1 DNAJB4 TMEM179B CLCN3 TGFB1I1 PICALM SCAF1 RND3 WDR46 KRI1 ARSB FTSJ3 CYP2U1 MMP14 PUM3 SEC22A PVR NOP2 HGS GTPBP4 TUFT1 TXLNA EBNA1BP2 NUP155 SYNE1 NQO1 LRRFIP2 COX20 RBM14 SERPINE2 EXOSC6 PLAT TPM4 SERINC1 EXOC4 NFIX TNFRSF10B DDX56 RPL7A RPF2 LACC1 SETD7 HM13 ENG PRR14 RPL19 FMNL3 COL1A1 ADCY9 NCDN EEF1D TANC1 EIF3A HNRNPDL IKBIP LZTFL1 HSPB6 ZFPL1 NEMF SYNCRIP CCN2 SLC39A6 KPNA6 FHL2 ATL3 CCT5 PRKG1 MRE11 LMCD1 SPATS2 IFT81 EIF4A2 CDC27 DHX30 GPC1 PEDS1 MELTF ADAM15 TRAM2 TLN2 TM7SF3 ARHGAP17 SH3BP4 NAP1L1 PANX1 IRAG1 LAMA4 HEG1 SGCB SEPTIN9 RCL1 DDR2 MICALL2 ASNS MYH10 FAT1 MAK16 MINK1 BET1L PHAX DDX3X XXYLT1 TBL3 KDELR3 ATXN2 WDR77 CYBRD1 PTK7 ARFGAP1 PSMB5 PAWR RAB3B SRP19 BSG SASH1 ACTR1A DYNC1LI2 NOP56 RPS17 STXBP1 TUBB6 LARP7 MFGE8 STING1 TRIM28 PIP4K2C MYEF2 MAP4 SLC16A3 AP2B1 BCLAF1 ACOX1 ITPRID2 RECK MRAS ESF1 ZC3H14 AKAP8L FKBP10 CD46 TIMP3 DDX52 RTCB OXCT1 INF2 USP9X TMEM87B LEMD2 TPM1 QSOX2 ENAH DHX29 GORASP2 CD44 C1QTNF5 FXR1 EPHB3 ARMCX1 PLCG1 MPHOSPH10 LUC7L MRPS18B STUB1 RARS1 MYL6B MARVELD1 SLC12A2 CRYAB GNAQ MGRN1 RPL12 TBCC ITGA11 PDLIM7 TWF1 IPO7 CEMIP2 DLG5 IL6 STARD13 DYNC1I2 EMC4 IGF2BP3 DDX24 SAFB GOPC PHC2 PCDH18 PEAK1 C5orf24 THBS2 P4HA2 MAP7D3 EXOSC1 ELAVL1 SPRYD7 CD9 LIMA1 RPL10A SURF6 NOP53 PDE1C FAM174A HEATR5A UTP20 AP2A1 TPD52L2 ENDOD1 ERCC6 ESYT1 SNRPD2 HSPH1 MCUB JCAD CYP1B1 GPAA1 SPOCK1 KLHL21 STRAP BOP1 ALDH1L2 DDX51 WDR43 CDH13 CEBPZ UBR1 EGFL7 LMNA ABCC10 PYCR1 NOP10 ZBTB21 DCLK1 ITGA3 PURB HDAC7 EIF4E HEATR1 BICD1 POP4 PLCB3 NOTCH2 SEMA3C UTP3 MXRA8 MEST NFASC SLTM RBMS2 NGDN EXOSC9 MAP1B FILIP1L UTP6 ERAL1 BNIP1 ITPRIP YPEL5 GOLGA7 DPY19L1 ANPEP TCF25 PIGK TM9SF2 GRWD1 ATG9A TEX10 NUMBL MMP2 ZNF281 RPL7 ANKLE2 ITM2C VAT1 RBMS1 ZMYM2 FERMT2 NR2F2 PXN CDC42EP3 RNF11 SUGP2 MTA1 DIAPH3 PARP4 LPCAT4 ANKS3 SH3PXD2A CERCAM THBS3 MEAK7 LARP4B LRRC15 PDZD8 SRSF9 UBR5 EXTL3 LAMB1 FARSA APP FNDC3B SNRPA1 SDC2 TBCD SEPTIN7 EMILIN1 ZEB1 MEDAG PHF5A COL5A2 SMAD3 SYDE1 TMEM181 SH3GL1 IGFBP7 HSPB7 PRMT9 SLC6A9 CANT1 PFDN1 PWP2 COL4A2 DAP3 DYRK1A MRPS18A GAS2L1 NTAN1 REEP3 TRIM56 CHLSN PLOD3 MAGED2 CDH11 ZNF185 UBTD1 TMEM165 DAB2 DPYSL3 CNN3 NUP214 FBN1 URB2 MRPL9 WDR35 FYTTD1 LMO7 CCDC80 NDFIP1 NRP1 SSH1 POP1 BCAP29 WIZ NCKAP1 YLPM1 S100A16 NUP98 ROCK2 RPS15A GALNT5 MAPK7 ZMYM4 NOLC1 STAM2 SDF2 SLC35B2 DCTN4 RABAC1 GATAD2B FKBP7 MPRIP PRNP KHDRBS3 RRP8 UTP11 SYNPO2 OCRL POMK CEP170 CDC42BPA DAPK3 CNN1 GLG1 RAB21 RBM25 PALLD MPZL1 GID4 PALM NOP14 RCN3 PRPF19 TRIM3 SLC7A5 TMX3 PSMD2 AKAP12 RAB13 ERBB2 SLC12A9 SRRM2 SPAG9 NCSTN VASN STX12 AHNAK2 MED23 RHOQ SEPTIN11 MATR3 FADS2 TPBG CNTNAP1 ANKRD50 CEP85 CWC25 RRP12 LOX CLIP1 GOLGA4 SLC12A4 ELOB AP3S1 GSTM3 GFPT2 MCM3AP LUZP1 EDIL3 GPX8 NIFK RB1CC1 EIF2S1 NECTIN2 PSMC2 HMGXB4 CD47 EHD2 OSBPL3 ABHD12 TRIO DOCK6 LGALS1 ZCCHC24 ZRANB2 RBM28 NEK7 SLC25A32 EPB41L1 PSMD13 TMEM214 CLTC SRP68 MCRIP1 ANAPC7 EFEMP1 APPL2 ITGB1 PIGT SLC25A12 KLC1 TRPV2 RPS11 RPL28 RPL26 DPM3 PLXNA1 SRPK1 BIN3 NAP1L4 VPS33B TXNL1 DYNLRB1 GAS6 TMEM9 PRPF3 TUBB4B YIF1A YIPF5 RPS3 RAB6A FBL SEMA7A TMEM115 PDCD11 MAP2 OSBPL6 EXOC7 WLS PPP1R12C FAP RPL11 P3H3 OSBPL5 TXNDC9 CLIP2 GCC2 P4HA1 ASPH FLNC CAPN2 MRPL43 TSLIG3A SEL1L3 CRTAP QSOX1 C12orf57 SOX17 RPP25 GLT8D1 SEPTIN10 FKBP14 DSTN GJA1 SMPD4 GSDME PML CREB3L1 KLC2 KARS1 CCDC6 DTD1 KCTD10 TMEM67 BPTF TFPI2 CD99 ANO10 PTPN14 PSMC4 EIF3I EMD ATRX TAX1BP3 UTP4 CCDC50 LMF2 UBR4 SQSTM1 COPE ABI2 NSUN4 HNRNPA0 SAMD4B BAG3 PTGES STAU1 ABCC4 MBOAT7 OGFOD3 SMURF2 TMEM59 YIF1B PRUNE2 NUP88 ECE1 CKAP4 SUN1 S100A13 NSA2 LAMB2 COL8A1 MXRA7 NPM1 RPL27A EIF3B ITGAV MAP4K4 YBX3 XPO5 MRPS16 LSM12 UXS1 SERPINE1 ATP13A3 TCF12 NVL GOLGA2 RPL30 CCNYL1 PPP1R12A GOLGB1 PYCR2 SLC35F6 LTV1 DDX18 ZNF638 RAB34 MGARP SLC9A1 EIF5 MYO5A PSMC5 F3 CA12 NT5E USP36 MYH9 SERPINB2 SLC35E1 MORF4L2 SYF2 YTHDC1 PHLDB1 PACC1 SH2D4A PTPN11 RPS19BP1 RAI14 IFT172 MCAM KRT19 SHROOM3 ZNFX1 SLC7A1 BUD23 CNST CCDC137 LAS1L EIF2S2 MICALL1 AGPAT4 KIRREL1 RPS29 TGFBR2 DPP4 CD151 CDK17 APLP2 WFS1 TMEM43 CDK4 PODXL SLC15A4 MRPS11 SPECC1 AKAP9 FOXK2 ESYT2 CAP2 UTP15 TSPYL1 DDX54 ATP2C1 ADAM12 FARSB GUK1 JUND POLR3A OXA1L TOM1L2 MLLT11 ANKH CALCOCO2 AIMP2 RPL31 VPS51 MCU EXOC3 SMTN CTTNBP2NL CARS1 DST GALNT7 RBX1 UBA3 FIP1L1 MTHFD1L VCL GREM1 DDX20 ATP1B3 SELENOM PLXDC2 MRPL2
Column: MSB-18-e10947-s003.xlsx-Tab2-Cluster_hHSC
Caption: proteome was significantly different in at least one of them (4,173 proteins, Methods, Dataset **EV3**)  Dataset EV3  Click here for additional data file

Paper: PMC9112488 (part 3 of 3)
